Source: Rummagene, which extracts columns of genes from supplementary tables. Genes are given as human symbols even where the study used another organism, and not in the table's order.

Genes (604): ELAPOR1, PCLO, EN1, AK7, MTMR3, SNX13, NEBL, ARHGEF18, FRYL, POTEI, OR12D3, IGSF9, P4HA3, GREB1, PTPRD, DCHS2, RYR3, ZZEF1, SAMD5, TBC1D3I, RGPD8, PRRC2B, SYNJ2, AGPAT5, UBE4A, TAGAP, UPF1, MATN2, SCN7A, GSX2, FGD2, XRN1, ANXA2, SLC7A2, DNAH14, CEP112, RAMP1, GOLGA6L2, NBAS, COL18A1, HIVEP3, PALM2AKAP2, TBC1D3D, CASD1, STAB2, ZFHX3, ITM2B, AGAP5, FNDC1, LEPR, ABCA1, TANC2, VPS13C, ARHGAP21, ADAMTS19, SPRY4, WRN, ATF7IP2, UTRN, BRWD1, FBP1, ARHGAP18, FLVCR1, TRDN, PIK3C2G, RUNX1T1, SMARCA2, RESF1, BRD4, KCNV1, RPF2, RALGAPA1, AUTS2, LRPAP1, MPDZ, ZNF507, MYLK, POM121C, TUBGCP6, COLGALT2, FANCC, ACTBL2, SPATA31D1, RGPD5, ANKRD18A, NBPF11, GALNTL5, TNXB, PDLIM5, BNC1, CUEDC1, NUP155, BPIFC, PKHD1L1, GAREM1, PGR, LOC102724197, TICRR, MAP3K1, DENND3, CNGB1, SAAL1, HMCN2, XIRP2, YIPF4, TNIP3, ATP10D, GCOM1, PIK3C2B, ALDH1A1, DIP2B, STK32C, ZNF496, ERBB2, GALC, ALG1L2, ADGRF4, LILRA4, SGSM1, HSPA9, MYT1, USH2A, RBMX, LRRC37B, RUFY4, AGK, ACSBG2, DOCK6, PACSIN1, TMEM150C, CLDN17, TNFAIP3, DNAH5, PIBF1, OBSCN, RTKN2, CROCC, EVI5L, SENP7, C8orf34, TRPV3, ATRNL1, KCNB1, CACNA1H, SLC9B1, WNT16, NBPF20, LRP10, PTPRO, SCYL1, TENM3, CDAN1, CNTNAP3, CNST, SLC6A13, SVIL, COL6A5, FBN2, PRKCB, AXIN2, TAF4, MKI67, EGFLAM, RIMS2, C1orf167, STRN, PSG11, PRAMEF9, ACO1, CDH23, AGBL5, ULK4, PARP8, UACA, FLII, CASP4, HGH1, STXBP5, GPR107, KCNQ2, AARS1, MBTPS1, NTMT2, RPH3AL, FAM193B, PRPF8, KIF15, OPRL1, LY6D, AKAP9, MFSD11, TSHZ1, SLC2A7, TCHH, PRELID2, ASMT, SPDYC, TTLL11, CCDC88C, TTLL5, DUSP29, C6orf132, VCL, SLC26A2, KBTBD6, NUS1, IGFN1, LAMA1, VIRMA, SETD3, ALMS1, JCAD, MID1, DENND2A, DLG5, RAG1, ETV6, TBX18, GGT1, FGGY, GARIN5B, ADAMTS9, PSG6, THAP4, HRNR, AKNA, CNTNAP5, UTP4, EEF2KMT, SNTA1, MTBP, ARHGAP27, PRDM11, MYOCD, COL5A1, NOBOX, INTS15, TRPV6, MAGEF1, RGS12, PLXND1, NAF1, CLCNKB, SYDE2, KIAA0753, CEACAM5, DOCK5, ATG2B, FOXI1, CCBE1, CRYBB1, NCKAP5, TPSG1, RALGDS, NRIP1, WFS1, HYDIN, CSAD, PLEKHA8, ULK1, SNTG2, ZNF469, CUL9, AK8, BRIX1, SULT2B1, FAM13A, TTC27, KANK1, VLDLR, USP8, CA2, THRAP3, PPFIBP1, OTOG, NPTN, HIP1R, TBC1D32, HAPSTR1, OR6C4, USP24, NMI, LLGL2, CLSTN1, PNMA8A, DICER1, SOX8, OR6V1, LRRC37A2, B3GNT6, NUTM2D, GADL1, DNAH2, ADRA2A, EZHIP, ADCY5, IGF2BP3, FMNL1, CPT2, HMCN1, SEZ6L2, COL5A2, PLEC, IKZF4, VIPR1, NOL10, COL28A1, CLCA4, RNF225, SH3TC2, ATP6V0A1, FLG, EFCAB8, LGALS2, AFF3, CYP4B1, CD70, NT5C1B-RDH14, ZBTB8A, SMARCC2, AHNAK, PRAMEF27, OLFML3, SNX17, PKD1L1, DCST2, DCTN6, MUC12, IDH2, CAD, ZNF148, PPP2R3A, ALKAL2, CIC, DOCK2, LAMC1, DPH1, ZBED4, CSF1, INO80D, SPATA31A6, QSOX2, SMTN, MKNK2, BRDT, EPS8L2, ITGA8, ZNF658, KMT2E, SYNE1, SPIDR, ZNF43, CYP26C1, ARSK, PDGFD, ITPR1, AFF1, PRMT9, DPP6, NBPF8, AHI1, PALB2, R3HDM4, SVEP1, CR1, PPP1R12A, NBEAL1, TNFRSF17, TBC1D30, MUC16, ZNF493, ABCC5, ATCAY, GOLGA8J, LOXHD1, GPC5, IDO2, LATS1, CPNE7, PPP4R3A, KIR2DL1, RPUSD4, SHLD2, ADAMTS17, DNAH17, LCOR, RP1L1, FUT2, ABCG8, FHIP2A, SUV39H2, ZNF446, ATP7B, PREX2, SERPINB7, PIGV, SLC15A1, NR1D2, PIEZO1, DGLUCY, FAM170A, ARHGEF3, OR5H15, UGT1A8, TP53BP2, RPN1, HINFP, MYO16, OR13H1, TSPAN11, MUC4, SH3TC1, TPSAB1, ZNF561, POMC, MYO9A, ODF2L, PLA2G4D, SP140, CCDC158, ANKRD36C, ZNF708, ZNF429, LONP1, BMP1, NTRK3, TEKT1, FBXO36, KDM4B, CPPED1, F5, SPTB, ITGA11, IGF1R, PLGLB2, KCNG2, BUB1, STARD7, DNAH12, TRANK1, LANCL2, NT5C1B, WDR25, ZMYND11, MYL10, STK11IP, CHRNB4, UBE3B, MUC5AC, PLB1, DNAH9, FBLN1, MAST2, FHDC1, TECTB, IGF2R, PDHA2, ERBIN, AK3, NFATC2, TBC1D3G, NAPG, RPTOR, CFAP74, PCDH8, EYA1, ADCY1, ZNF77, HEATR1, NUDCD1, TBL3, KIR2DL3, PHF2, ZNF516, AREL1, NFKBIZ, GOLM1, CACHD1, PPP1R26, ABCC12, FBXO42, LRRC37A3, ABHD4, PCDHA8, POLI, ZC3HAV1, M1AP, CDX4, MAML1, BRSK2, TAMM41, PLA2G2E, NBPF14, FBN3, SYN3, DTNB, MACF1, IL4R, MAPKBP1, KIRREL3, RPS6KA5, SCAF11, PI4KA, TARBP1, TRA2B, MYOM3, NAIP, PPA2, TPO, CSPG4, NBPF26, SULT1A1, ATP8B1, FAM91A1, KERA, ANKRD36, STAT5A, TBC1D3H, COX10, EML4, TIMD4, GABRA2, CTSO, ROBO2, APBA2, CRB2, TMEM132B, SPINK5, MROH2A, PTCH2, RRBP1, ZNF789, LMTK3, UBE2U, KLHL14, CELSR1, CFAP44, FCRL5, FLNB, C1orf159, WDR43, BCL2L13, KIAA1671, ITGB5, FAF1, ANK2, OPA3, ZNF717, SLC22A1, USHBP1, MAST4, FBLN2, PKD1L2, CFAP92, SYNJ2BP-COX16, EFCAB9, GON4L, EVC2, HDAC7, PPM1B, AKAP8, STK3, GMPS, ZFAND4, ZNF813, TRIM62, UNC93B1, CKM, FAT1, SHISA9, SSH1, PARD3B, KIF20B, OPRK1, MYOM1, ATP10B, METTL16, MYOM2, PRUNE2, PRDM2, PPP1R2B, NOC3L, MDH1, TMEM240, BABAM2, IPCEF1, DMXL1, SLC71A2, NFIC, CLU, CAMSAP1, TNRC18, ZNF577, NUGGC, SEMA5A, POP4, EEA1, SLC37A3, MAEA, SIPA1L1, AGAP1, RYR1, COL6A3, ACCSL
Column: 40364_2022_431_MOESM2_ESM.xlsx-geneList_coding-OR4F5
Caption: coding regions were mapped to 611 genes, variants in non-coding regions were mapped to 1,8**2**  Additional file 2

Genes (1307): ADAMTS17, AIG1, R3HDM1, ZNF700, CR1, ARHGAP12, LMO3, IL2RA, MYO16, KRR1, GGTLC1, ADAMTS3, SMAD4, CD5L, SAMD5, TNS3, A1BG, ZNF658, CCZ1B, ANOS1, PPP2R3B, HS2ST1, BRINP1, USP13, EXOC4, ADGRB3, COL12A1, CFAP77, MROH5, SEMA5A, IBTK, CYP4F22, KIF26B, GLG1, PLEKHG1, KCNQ5, TBX18, CXCL13, BCL11B, FIGN, SGCG, MRGPRX3, UNC13C, TSN, RNF180, PTPRJ, PIBF1, ZNF618, ITGA8, PDZD2, RGS3, SORL1, SPAG16, LMCD1, KCNB2, NCKAP5, BTC, CTTNBP2NL, SV2C, ICE1, RAB39A, CD40, CACNB2, SEMA3A, PTPRK, ASXL2, SFRP1, PARP4, ERC1, ZNF718, ORC5, KIR2DL3, ELAPOR1, CSMD1, MED13L, FAF2, SHISA6, SLC8A1, ZNF385B, GAP43, DCTD, HFM1, MAL2, FSTL4, ASB13, EPHA4, ARHGAP21, CACNA2D1, HACE1, HAS2, MAP2K3, SLC4A4, PODXL, RPS6KA3, TMEM116, RNF146, SIPA1L1, SGCD, ILRUN, WDR4, EGFR, CFAP221, EYS, ADAMTS12, NEDD4L, LRRC74A, USP31, GLDC, COL22A1, PDE6B, HLCS, LY86, GRAMD1B, ABHD17B, RORA, NIBAN1, ADAMTSL1, ASH1L, SEL1L3, GPAM, ST18, STARD9, ASMT, PACRG, NCAM1, GPC4, DGKI, GUCY1A2, DHRSX, GOLGA8T, NCOR2, AJAP1, UGT2B17, CASZ1, TBC1D3I, CDK14, DMXL2, TTC17, MALRD1, LRRC4C, CYRIA, NTF3, PTPRM, GNAQ, TTC29, ZBBX, PAX2, EBF1, SHC3, GALNT18, TRHDE, WRN, COL5A1, MAP2K4, LHFPL3, SARDH, CNTNAP3, RUNX1T1, CALCRL, PIP5K1B, GDPD1, ZNF146, PLEKHG7, C1D, PCDH7, WDR43, DOCK4, C3orf38, DRG2, NEO1, PPA2, CCNG2, DPY19L2, PEBP4, TANK, NFIA, DIAPH3, EDIL3, SBK3, KDM4C, KLHDC1, ADCY2, RPL21, ADAM29, KIAA1210, POU6F2, VPS53, GABRG2, PCBP3, FMN2, UGT8, LCLAT1, TSHZ2, ZNG1E, ZFAND3, PRKAR1B, DOCK10, ADAMTS5, FGF6, NRF1, XDH, SLC10A7, TAFA4, WDR87, ZNF493, ACAP2, PKHD1, ASB3, MPPED2, CPPED1, NRP1, JAKMIP1, TMEM45B, AFF3, SLIT3, ADGRL4, INSC, DTNB, HIPK3, DNAH9, NOMO3, VPS26A, DNM3, ESR1, EFNA5, NDN, SPHKAP, COL23A1, CARM1, DLGAP1, KIR3DL3, CLIP2, CSE1L, DYNC2I1, WDR93, CHRD, GOLGA8O, GABRB3, MID1, RFX7, DHRS7C, DYNC1H1, RBMS3, POTEH, ARHGEF10, GOLGA8J, COL4A1, KCTD16, BAGE, DNAH17, PHACTR3, KHDRBS2, FAM220A, ANO3, GPR37, PXDNL, CDH19, RAD51AP2, NCR3LG1, ARID5B, PDE10A, RNASEH1, ARK2C, KNL1, SLIT2, VEGFC, ARID1B, NCAPG2, KYAT3, CNTN3, ASB18, RAD51B, NR1H4, CALN1, CSF3R, ELOVL5, PLCB1, SPANXN1, SYN3, SRBD1, TRAP1, CRBN, GNPDA2, ULK4, POTEJ, NIPAL2, ZDHHC21, EPHA3, UHRF2, SLC35F4, FHIT, PAPSS1, GRIA4, TPTE, NELL2, ELAVL2, BRF1, CYP7B1, CHKA, POTEF, ZNF428, BNC2, ERC2, PRDM16, NTRK3, TMEM114, TMEM38B, KLHL23, CYP2C9, USP43, BCKDHB, PTGFRN, TLE1, WDR72, SCFD2, PDIA6, ADGRL2, ZFYVE28, KCNK18, PPP2R2C, RIN3, SMARCA2, INPP5F, IMPG1, CDH11, FSHR, PPARG, CLNK, FLVCR1, PTK2, CRYBB1, BTRC, TMEM132B, NR3C2, TRIB2, ARL5B, GLI2, ANKRD36B, CSAD, CADM2, HLA-DRB5, FAAH2, FBXO15, JARID2, ZNF804A, GLRA3, XRCC4, GRIK3, ARHGEF28, ZMAT3, STXBP6, CFAP20DC, PROKR1, GPR26, GOLM2, CELF5, GPBP1, HTRA3, DKK2, GRID2, PRELID2, GRB14, MIS18BP1, AKR1A1, JPH3, DMD, SLC2A14, CD24, DLG2, RPRM, CDH12, SYT1, IQCJ-SCHIP1, FANCC, RASGEF1B, METTL25, ZNF236, POTEM, CACNA1A, PREX2, GAS7, UGP2, NPVF, RAB40C, CDKAL1, BBS9, HHAT, DPP10, POLR1F, ST6GALNAC3, DCC, PTPRG, ALLC, CLIC5, NUP35, NCK2, KCNH5, SLC6A19, FRYL, LRP1B, TXNRD1, RPH3AL, LHFPL5, TET2, ATP8B4, LRRC3B, ATP11B, CHRM3, NTN4, RAPGEF5, NCOA1, CLCA1, KIF2A, GRM8, PPARGC1A, PPP1R3A, CCDC85A, ETV1, NBAS, SLC39A8, HSF2, FUT8, NPY, CCDC190, THSD7B, METTL22, KLHL4, MAP7D1, CDC14C, CAMKMT, HIVEP2, ZNF438, FAM168B, ATP9B, OTOGL, LIN9, FAM162B, GRIA3, SYBU, NCALD, ARL15, IL3RA, CTSB, FTO, DPYD, ACTR3C, ASCC1, DIP2C, RXRA, DYSF, ACTR3B, ZEB1, BTBD3, ALG10B, GFPT2, SNX29, SHH, CD109, CBLB, GRTP1, ROBO2, RRM1, NLK, ZNF804B, TYRP1, RPTOR, BANK1, SMOC2, LRMDA, HDAC9, CREBBP, ARHGAP15, KLHL29, SBNO1, TTC9, RWDD2B, INTU, UTRN, DCAKD, CDH9, GPR143, ALPL, PARD3, MLLT3, OSR1, RGPD1, SMIM31, PLD5, CMIP, CDH22, GALNT9, CAPN5, ADGRB2, TCF7L2, PCSK5, DLC1, MAD1L1, SLC16A14, PDCD6IP, CACNG8, CDH6, TFAP2C, OR9Q1, LHX3, TRIM42, CNTN5, TSC1, SLC1A1, GNAI1, GSE1, AGAP6, RTKN2, COX20, RELL1, FGF20, KCNK2, EPHA7, PDE1C, CFAP299, KIR2DS3, P2RY2, PTPRD, TRIM58, ITGB8, CA10, MACROD2, RUNX2, SVIL, STIM1, FAF1, IGSF21, FPGT-TNNI3K, RNGTT, XRCC5, MICAL3, ZNF521, SPP2, VAV2, MTAP, LILRB4, TCAF2, TAFA5, ZNF675, BRSK2, UST, MAML2, CTNND2, RGS6, DAB2IP, POTEG, ZNF532, AKAP13, EPC1, B3GLCT, CAMK1D, KIF11, XPNPEP1, RAPGEF2, C1GALT1, KPNA3, SUGCT, PGM2, DDHD1, MSR1, GRM7, ZNF728, MYOM1, GOT2, WDR11, MDGA1, HCN1, FGGY, PTPRZ1, TPK1, APP, PREP, PTGER4, RNF216, RSPO2, ZFPM1, FHOD3, TBC1D30, CAMK2B, ASIC2, RGS7, KIAA1549L, NAV2, NUDT7, CADM1, CFLAR, ERBB4, SYN2, MYT1L, ATP2C1, LRATD2, NEGR1, PLEKHM3, NEXMIF, IFTAP, SLCO1A2, STK26, CPNE4, PRKN, TTC28, PKP2, CAPN8, FAM241A, KIAA1217, RGMA, CBFA2T3, EOGT, NHLRC3, HOOK3, PBX1, ADAMTS2, FAM222B, NOL4L, LRRC7, NRG1, RALYL, SFMBT2, HNF4G, RIMS1, NALF1, MIB1, TUT7, CNBD1, GLIS3, BRINP3, NTRK2, EDA, STEAP1B, CPNE7, STX2, ITIH5, ATP8B1, PLCXD3, TMEFF2, TECRL, HSD17B7, PCDH11X, IL20RB, TMTC1, SHANK2, FAM228B, SDK1, PKIB, TCERG1L, KIF5B, ARAP2, SASH1, PRKCE, ZNF69, CEP85L, METRNL, EVI5L, PTCHD4, MRTFA, POLN, ST6GAL2, THNSL2, PIK3C3, ST8SIA4, CNTNAP2, MEIS2, YTHDC2, CTNNA3, DOCK5, ZFPM2, HTR2A, ARHGAP26, CSF2RA, KAZN, TOGARAM2, CARNMT1, GTF2I, TTYH1, KCNJ18, MYO1D, KALRN, ITPR1, C10orf90, EYA1, DDX10, ATP6V1H, TRIM49B, PLXNA4, RASGRF2, TNFRSF8, NELL1, KIR2DL1, SLC25A33, TRPV5, CCND1, PID1, IQGAP2, ANKRD12, PSAT1, CTNNA2, PPP1R2, FAM171A1, MAP3K7, LMBR1, EEPD1, ROR2, PCDH15, ZDHHC17, CACNA1D, NFIL3, NXPH1, ITGA9, NTNG1, SOX5, JADE3, PTPRT, AUTS2, DOK6, JCAD, CRTAC1, ZCCHC10, CASK, OTUD7A, CPZ, ZNF544, COMT, CA8, ARHGAP5, AK2, CUX1, MBOAT1, STK3, FBXL17, ALG1L2, DIAPH2, PPP6C, FAM90A10, PIEZO2, NT5C2, AKAP6, MSRA, DACH1, PARD3B, CPEB4, SLCO4C1, SHISA9, RIMBP2, NRG3, OSBPL3, GBA3, THSD4, PIK3R4, GFRA2, DYNC1I1, OGFRL1, PARM1, EPS15, TAFA1, PRKCH, DOCK1, NFASC, ZFAT, UGCG, GPATCH2L, TMX3, SLC25A21, DUS3L, CHN1, MYO1E, PSD3, SORCS2, RNF150, PDE8A, SNTB1, ATP10A, TCF4, GOLPH3, SALL3, PMS1, CTSO, CEMIP2, NLGN1, CD96, ACO1, PLPPR1, EVC, TRAPPC9, ALDH1A2, DPP6, HPSE2, DDX18, GRIN3A, RPS6KC1, TTC34, ANKRD30A, RASA3, SHOX, LCORL, CDH4, ZFP90, TGM3, ENTREP2, GABRG3, BLTP3A, GOLGA6D, TMEM132C, SLC24A3, AP3D1, DAB1, GABRG1, ALCAM, MAGI1, DST, ASCC3, LRP12, PRAMEF6, VPS35L, ZNF100, RSPO3, IPO11, TENT5A, SLC12A7, PRKCI, MYO3B, CNTNAP5, ZNF92, HNRNPD, KCNIP4, ZNF536, AR, PPP1CB, CTBP2, OLA1, NKAIN2, NALCN, NLN, DSCAM, PDGFC, MMUT, KSR2, TARBP1, GRIK1, ADAMTS18, N4BP1, IPO8, SPEF2, DCDC1, HS3ST2, METAP1D, PGAM5, ARHGEF3, SUDS3, XKR4, GALNT17, MAP4, ARHGAP24, EPHB1, DCDC2C, GPC6, FGFR2, LRP5, PLEKHA2, SNTG2, CNTN1, PFKP, ZNF446, UNC93A, SMYD3, PLXNB2, MMP16, LRIG1, SLC5A8, LUZP2, PRDM2, CACNA1C, TLK1, RREB1, ADGRV1, AGBL4, OCM2, WEE1, FRMD5, CDH7, THSD7A, SNTG1, CDH10, ANXA10, NBEAL1, PCDH9, TTLL11, ABLIM2, IMPG2, NTM, PTDSS2, ARMH4, CNTNAP3B, PSG8, NDST4, PHF21B, USH2A, AFF2, TMTC2, NAALADL2, ENPEP, MGMT, CHLSN, IPO5, TMEM120B, GUCY2C, QRFPR, ANKS1B, PRKAR2B, MCTP2, CSGALNACT1, SGCZ, LPP, SLCO3A1, KYNU, FRAS1, FAT1, BPNT2, LARGE1, NECTIN3, NPAS3, RUBCN, TMEM242, PUM3, BTBD9, TACR3, XYLT1, FRMD4B, NOS1, THUMPD2, LAMA2, MUC4, SLC5A10, SDK2, TSNARE1, LMX1A, PHACTR1, SLC24A4, INPP4B, CDIN1, ANK2, KIF6, SIM1, FAM76B, ATP6V0A1, MBNL1, GCOM1, ASTN2, CDH2, PPM1H, NPIPA5, GRIN2A, SLC35F3, COBL, SGMS1, CYP26C1, CLSTN2, NOVA1, CWH43, ESRRG, PIK3R1, TNR, EMB, TBC1D32, CACNG3, STT3B, PDZK1IP1, HDAC4, UNC5D, SPRED2, EEFSEC, NRIP1, PRKX, F13A1, FAT4, B3GNT2, PBX3, PGBD5, RASGRP1, ZNF596, ADGRL3, MAGI2, WWOX, DUX4, INCENP, TENM3, FOCAD, SPCS3, DTWD2, GYPC, EML6, FAM135B, NOC4L, YAF2, DLG5, SPOCK1, UBR4, SI, DCLK2, FRMD4A, GALNTL6, ROBO1, RPS6KA1, YPEL2, HPGDS, ZBTB35, SLC16A7, PTPRU, NKAIN3, AMZ2, ARHGEF12, CYP26B1, RSPH1, IZUMO3, DPY19L1, GOSR1, CDH18, ZNF723, ZNF717, OLFM3, CHSY3, SPATA18, ABR, ZMAT4, GFRA1, EEF2KMT, FAM120A, REEP3, IMMP2L, DNER, OSBP2, STMND1, DIP2B, SLC15A1, PROS1, ARSJ, TFAP2B, NAV3, NYAP2, PALM2AKAP2, GGTLC2, GPRC6A, XIRP2, SEMA3C, SCHIP1, PPP1R9A, EBPL, GLI3, TAFA2, VRK2, CFAP74, TWSG1, FGF12, SSH2, COP1, HS6ST1, LRRTM4, SMCHD1, ZNF267, LRFN5, CNTN6, XXYLT1, CCSER2, LSAMP, OPRM1, KITLG, CSNK1G3, TMEM178B, MYO1B, SLC2A13, CDCA7, PDZRN4, RYR2, SDCCAG8, GREB1L, ARHGEF2, CAMTA1, VCAN, QTGAL, PRMT3, MEGF10, ANGPT1, SPATA31C2, OR5AK2, GPRIN3, SNX9, KCNH7, TBC1D22A, MYOM2, LINGO2, GPM6A, FOXN3, RNLS, TFAP2A, GTF2IRD1, TPO, ARHGAP42, SSBP3, IFNGR2, LAIR1, GPC5, DOCK3, DOP1B, MDGA2, TRIM29, SEC11C, MOCOS, PNOC, DGKB, DCHS2, TRIM9, FARP1, MTCL1, DAZAP1, RARB, TNKS, DLGAP2, PKD1L1, PPFIA1, OR52K2, FAT3, ADK, PRSS38, MYO5B, MOBP, FBXL7, GABPA, KCNJ6, SPRY4, PATJ, ANKH, FAM81A, MEGF6, PRKG1, DENND1A, ZNF365, PTPRN2, SELENOI, TENM2, PRKCB, GRHL2, IGSF9B, LRRC1, OPCML, CNTNAP4, NR5A2, KIR2DS2, RGPD2, PLXNA2, CCDC73, ZNF423, RGSL1, POU1F1, ST3GAL3, GALNTL5, NDUFV2, EPB41L3, ALK, DACH2, SUPT3H, CCNH, CACNA2D3, GMPS, TENM4, CDH20, CDH13, GRIK4, HOMER1, LAMB1, CBL, GRIN2B, RAB11FIP2, ADGRD1, MOB1B, RERG, HS3ST3A1, FOXP1, RASEF, CHRM2, PLB1, RFX8, SORCS1, TMEM135, TENM1, METTL16, USP25, OLFM4, CPNE8, POTEA, PRKCA, ADARB2, PRAMEF11, KCNQ2, RPAP2, CSMD3, TOM1L1, NUS1, AP1S3, JAK2, CAMK2D, TSPAN11, RBMS1, FNDC3B, ROCK1, PTPRO, EVL, RFLNA, CLMP, MINDY2, DCUN1D4, ACP3, SCML2, CDH5, IFFO2, PRDM5, MIPOL1, KIF3C, MATN1, NRXN1, APH1B, CCSER1, NEK7, MRO, PANK3, SRD5A2, GCC2, KCNH8, AGBL1, GOLGA6L10, SMN1, RSPO4, IFNGR1, GRIK2, KANK1, STXBP3, TRPS1, CDH8, PPP2R3A, GRID1, ADAT2, AFF4, ANKFN1, ST8SIA1, SOX7, RNF111, HS3ST4, RBFOX1, N4BP2, WSCD1, IFT81, TUSC3, SLC39A11, TRPM3, FSTL5, RSU1, OXR1, BAZ2B, PLCB4, NXN, FGF5, PRAMEF9, KHDRBS3, DCBLD2, MECOM, PDE4D, PRKD1, SYT16, KLHL24, LDB2, EDAR, KIAA0319L, HYDIN, SPOCK3, AGAP1, SLITRK6, MEI4, NOX4, CHRNB4, MGAT4C, RANBP17, LYN, KIR2DS5, SEMA6D, PLCE1, BMP7, NMNAT3, ZNF766, ANKDD1B, FAM161A, PRR16, RHCE, TEX29, NRXN3, KCNJ5, TMEM170B, FGF14, CNTN4, TOX, CPS1, GATB, NBPF4, SLC24A2, TMEM132D, ZSWIM6, ANAPC1
Column: 40364_2022_431_MOESM2_ESM.xlsx-geneList_nonCoding-WASH7P
Caption: coding regions were mapped to 611 genes, variants in non-coding regions were mapped to 1,8**2**  Additional file 2

Genes (1062): NKD2, FAT1, BRINP1, CDX4, ITM2A, TBC1D22A, GDI2, HACE1, TFAP2A, DOK6, IQCJ-SCHIP1, BNC1, CDH7, SIX2, NPIPA7, CAAP1, ULK4, FOXK1, BTRC, LPAR1, ZNF705D, ALK, DMRT2, SMAD4, OR4C46, PPP1R2C, COL12A1, DDX18, NAV3, ERCC4, MAD1L1, PID1, ZMAT3, RELN, TTC17, ICE2, GRIN2A, ANAPC1, PTPRM, LRRN1, MAP2, LMO3, PRKD1, ABCA13, ARSJ, C11orf87, NMUR2, LRIG3, COX7B2, NCOR2, PPARGC1A, EMB, GRB14, DUS3L, CASK, ALG10, DYNC1LI1, PXDNL, SLC35G3, RASA3, RXRA, RGMB, MDGA2, FGF12, TCEANC, PRKACB, USP46, CYRIA, SOX5, LARP1B, CYTH3, OSR1, MAP4, DOCK1, ADRB2, ZWINT, GOLGA6D, FAM81A, PCSK5, ADGRL2, RBMS3, MRTFA, TRA2B, CDH19, EYS, SLC16A7, SLC38A9, DIPK2A, SEMA3E, DCTD, KCNJ6, ARHGEF28, ETV1, KIF5B, LRMDA, GABRA5, OR11H1, GRID2, HPSE2, JARID2, GPR37, LRRC4C, ZBBX, CLDN3, NKAIN2, SAMD5, NALF2, PDE8A, CSGALNACT1, SUPT3H, POTEA, HOMER1, GABRG2, XRCC2, TTC29, PRDM9, OLFM4, CDKAL1, SNX7, SNTG1, KRTAP19-8, ST8SIA4, C1orf21, PAX2, PRR20A, GSTA4, ASTN2, ZNF596, PELI2, ALG10B, GCLC, RPS6KA1, SPATA31A7, GOT2, ZNF521, TNFAIP2, GABRB3, IVL, UNC13C, CFAP74, SLCO4C1, TCERG1L, EPHB3, VAPA, SPATA18, TSHZ2, PTPRZ1, SPRY1, POTEG, RUMY2, CCDC85A, KLF12, ANGPT1, ATXN7L3B, CDIN1, SPRY2, CDH13, TAC1, SLITRK1, INSIG1, ARID1B, FSIP2, PRAMEF6, METTL4, NPTX2, AGBL4, FMNL2, STX2, ICE1, TMEM117, DIAPH3, CTNNA2, AGAP1, RYR2, RNF150, SLC24A4, MRGPRX1, LRATD2, DLGAP1, CNTNAP5, GRM8, TANC1, FOXP1, EXOC4, AOAH, TMEM17, ACTR3B, STMN2, UBE2NL, ZNF438, CDCA7L, SS18, TECRL, NLGN4X, CD83, ATP10A, TTYH1, RNF216, CNTN4, EPHB1, GALNT2, AFF4, CDH12, KCNH7, ABI3BP, LMBR1, FGF10, SNX29, PTBP2, ALX4, EBF3, ADGRL4, POTEH, HSF2, FARP1, DDI2, PEBP4, SST, RGS6, PCDH7, PPP3CA, NTRK3, ADAMTS18, XIRP2, ADAMTS2, PPFIA1, RGSL1, PTK2, CTTNBP2NL, COPS7B, OR11H12, TTC7B, EPHA3, KAZN, IPO8, PLCH1, SPRED2, MAD2L1, DCC, EBF2, NEGR1, TRPM3, RFX6, INPP4B, IL3RA, HAAO, VAV2, MARK3, APP, TGFBR3, RPH3AL, IPO11, ARHGAP24, DTNB, CDH9, IL15, DEFB115, TP53TG3B, PXDN, TACR3, HAT1, NALF1, TRIO, PTPRD, PTPRS, ADGRL3, ZNF723, COL5A1, PTPN3, KHDRBS3, RSPO2, KIAA1217, CADM1, C1orf185, TMTC1, AIPL1, SHISA9, MUC4, CPXCR1, TXLNB, SHANK2, SIM1, ZFPM2, TMEM132D, GTF2IRD1, SYT4, EDN1, GLG1, S1PR3, NAALADL2, HTR1E, FAT3, TYRP1, ANKRD20A1, PPP2R2D, MINPP1, RREB1, TP53TG3E, NFIB, EPM2A, STT3B, CDK12, TRIML1, OLFM3, AK4, GPC5, CPNE8, MOCS1, ADGRA3, OR4A47, OR4A5, PRAG1, ADGRB3, SLITRK6, ADK, SH2D4B, MYT1L, SORCS1, TNKS, PRELID2, ARL4A, GPR37L1, POM121L12, ODF1, TNR, PBX1, GJA1, MECOM, ZCCHC10, STK32B, CD300LB, PLPPR1, TPK1, ZC3H12C, SPANXN1, PKD1L1, STON2, CDH18, YWHAE, CSNK2A1, SEMA3C, STEAP3, ZNF236, TDRD15, RELL1, BTBD3, RPS29, WWOX, NAMPT, STXBP6, KLHL29, NOX4, NR2F2, KSR2, MROH5, RBPJ, NPIPA5, EPHA6, CACNA2D3, MALRD1, GALNTL6, PLEKHM3, MLLT3, POU1F1, PTPN1, MARCKS, ASAP1, NRXN1, DSCAM, RB1CC1, FGF20, PSD3, CDH4, ACTL7B, IQGAP2, NTRK2, KCNQ5, CSNK2A2, ATP9B, DPP10, MBL2, LINGO2, RSU1, ERBB4, IFTAP, IRAK1BP1, DCDC1, UNC93B1, SYN3, FBXO33, CCNG2, UNC93A, CBLN2, RASA4B, FBXL7, MITF, CDH2, CDH10, TMTC2, ZRANB1, TMEM135, ATP8A2, TOX, GRM7, RBM19, AGBL1, HCN1, TRH, NIPAL2, PPARG, BMPER, GPC6, BPNT2, KCTD16, PPDPFL, PKHD1, RARB, ANO3, ST18, WDR72, TENM1, CNTN6, MEI4, LGALS9, OPCML, ZNF536, CLVS1, PRDM16, XXYLT1, NEB, COL6A2, BRMS1L, DCUN1D4, TRIM77, ATP11B, TMEM38B, IRX1, BAGE, HTR1B, ABRA, GRIK2, CACNA1A, GABRG1, KIF26B, FDX1, SPOCK3, CHST8, PLXDC2, GALNT5, GSE1, PGBD5, PHACTR1, DPY19L3, NCAM2, SLC10A2, SMIM31, GRIA3, RAB21, AUTS2, PLK5, GAS1, MATN1, SPATA31D1, UBR5, RPS24, MACROD2, CADPS, NRG1, WDR11, NOVA1, MAT2B, NRBF2, B3GAT2, HS3ST2, THSD7B, FERD3L, CTNND2, PWP2, CCDC185, FRMD5, NTF3, NOTCH2, TENM4, UGT2B17, SPIDR, HIVEP2, NR3C2, PRDM5, VRK2, CSPG5, TRIM49B, SLC13A1, DCLK1, MINAR1, RALYL, SRD5A2, ZFPM1, LARGE1, STK26, TACC1, MAGEB16, LHFPL3, SEMA3A, UGT8, CHST15, SPNS3, XPNPEP1, KITLG, NXPH1, TYW3, PLXNA2, KCNJ5, HMCN1, SPAG17, MAPKAP1, N4BP2, CTSC, ADRA2A, KIF2A, LRP1B, RERG, ERC2, GPATCH2L, RGMA, JPH3, PALM2AKAP2, CASZ1, ADAMTS9, OXR1, ZNF618, ANKRD30BL, LRFN5, RAD51AP2, PDSS2, MAGEC2, DUX4, TMEM132B, MIS18BP1, CDC14C, ADRB3, CDH8, NBPF4, ARL15, COL6A5, TMEM114, RFX8, TRHDE, GNAQ, NELL2, MAN2A1, ZXDA, PLCB4, USP25, RRM1, SFRP1, DOK5, BACH2, SLIT2, SLIT3, SYN2, COX18, CUX1, ZNF682, HAS2, PLCXD1, ROBO1, ACER2, NR2E3, HTR1A, SLC8A1, ANO4, MED13L, SLC24A2, CRLF2, TBX3, IFI6, ZNF716, GCFC2, RGS18, ADARB2, RPTOR, DOCK10, ARHGAP15, EML1, SASH1, SMOC2, PPP2R3A, NRP1, DYSF, XYLT1, NT5C2, LAIR1, HDAC4, KCNIP1, SLC7A2, TPO, MRO, PLD5, SLC2A2, IZUMO3, SPIN4, TAFA5, OR4F21, GUCY1A2, PCDH8, XKR4, XPO1, NRXN3, PRR16, MYO1B, GNPDA2, CAP2, PDGFC, JDP2, TARBP1, CTSO, SLAIN2, HMGN2, CALCRL, CDH11, SUSD1, CDH22, PELO, KLF8, CLNK, FIGN, BUB3, PARD3B, HS3ST3A1, QTGAL, AMY1C, CACNA1D, CNTN1, TRAPPC9, IDO2, HS6ST1, TLE1, EDA, ANXA1, OTX2, ANKRD50, ZDHHC14, DACH1, CPNE4, PSAT1, SDK1, AKAP6, UGT2B10, SMARCA2, IGSF21, CNTN3, SMCHD1, NUP35, B3GLCT, PEX5, MCHR1, COQ7, ARHGEF10L, CSMD3, KLF4, KCTD12, DPYD, FAM90A7, HLA-DRA, CLCN4, GYPC, FOXD4L5, ZNF658, PARP1, MSR1, GTF2I, SHOX, FSCB, TAFA1, ZSWIM6, TMEM243, SEMA5A, ANKRD30A, NLGN1, CLDN4, PIK3R1, CBLB, SPANXN4, AK5, UTRN, PPP1R3A, MYO1E, PROS1, TENT2, MAP3K7, SLC10A7, GBA3, ALCAM, GAP43, SPOCK1, HTR5A, PARD3, ELOVL5, ACAP2, MICALL2, ZNF804B, NRN1, TAFA2, DICER1, ADAM29, FOXN3, MYO16, GRIN3A, NUS1, POTEM, INTU, DAB1, ADORA2B, BRINP3, LDB2, CAMK1D, SEMA6D, NOX3, NUAK1, RSPO3, CD82, SORCS2, FAM90A10, CBX3, P2RY1, FHDC1, PCDH10, ATP6V1H, SLC35F3, KYNU, UQCRFS1, SYNE2, EDIL3, DIAPH2, FHIT, RASEF, IMMP2L, SOCS5, NRSN1, NOM1, EXOC2, CDH20, PLCB1, PTPRT, ROBO2, SLC5A12, MTERF1, FRAS1, CDH6, DLGAP2, SMN2, CNTNAP2, PPP1R2, CCSER1, LRRTM4, RBMS1, TUT7, ZSWIM2, FAM209B, ARAP2, E2F7, BCHE, KCNIP4, NELL1, LRRC3B, CMYA5, RPUSD4, DEFB130A, KBTBD11, GLIS3, PPP1R16B, SYT1, ZNF2, NDST4, LY86, HTR1F, S1PR1, USP1, CFAP20DC, GRID1, GMPS, KRTAP5-11, BCKDHB, CACNA1E, DYNC2I1, GALNTL5, TMEM106B, YTHDC2, NOC4L, ANXA5, COPS9, CNTN5, ST6GALNAC3, TSN, FSTL5, DIP2C, SPATA31C2, KIF16B, ANXA2, LRP12, GYPB, DGKB, PLAAT4, ALDH1L2, GPAM, TRPS1, RFPL4B, RGPD1, PDE4D, C1orf87, TUSC1, SNTB2, DHRSX, MTHFD1L, NAP1L2, REEP3, CNR1, GFRA2, LHFPL5, ZNF544, CSNK1G3, POTEJ, PRDM2, CNTNAP3, SDHD, CSF2RA, CALN1, LOC102723475, YWHAZ, NAV2, ELAVL2, STMND1, RPRM, THSD7A, RBFOX2, HRH2, GRIN2B, BARX2, PCDH15, RAD51B, FSHR, NRG3, LCORL, SORL1, ANKRD44, FAM133A, TGIF2LX, FAM135B, PHACTR4, NLK, DLG2, CCT8L2, KCND2, TNFRSF8, ME3, CHSY3, DPP6, UGT2B15, ITGA9, MAGI1, ANK2, C4orf33, CFAP77, DNM3, GRHL1, SGCZ, TCF3, ZPLD1, AFF2, HMX1, FOXF2, FAM78B, TENT5A, MYLIP, NUDT12, LHX3, MEIS2, GPRIN3, MAP2K4, NBEAL1, ZNF626, NR5A2, KCNB2, CTNNA3, GDPD1, OR11H2, SLC28A3, SLC5A8, RPS6KA2, ZNF443, FNDC3B, ARHGEF6, PLXNA4, PTPRG, BCL11B, PDCD6IP, ROCK1, PRAMEF11, CACNA1B, PTPRN2, RIMBP2, MMP16, OR4F29, PREX2, FAM170A, C1orf159, CBFA2T3, PIEZO2, POTEC, TFAP2B, ESR1, CPZ, RGS7, HNF4G, UGT2B4, HCCS, SKI, LSAMP, AJAP1, PDE10A, TENM3, ABCB5, XDH, EPHA7, CALM1, ACO1, SDK2, TEX13C, AFF3, TEX9, GPM6A, CSMD1, KDM4C, CDC50B, CRTAC1, MAFB, SLC24A3, PTCHD4, EPHA4, PPP4R3C, ACSM1, NT5C1B-RDH14, C16orf82, FOXP2, PRKG1, OR4E1, DEFA5, TBC1D32, NYAP2, JCAD, NECTIN3, CNTNAP4, TSHZ3, TGM3, COBL, PRAMEF9, THUMPD3, MGMT, XRCC4, SLC6A15, NHLRC3, RAPGEF4, MAGI2, LAMA2, KIF2B, CYP26A1, ZMAT4, TNS3, SALL3, KCNV1, THSD4, TPTE, SCFD2, INHBA, ASMT, CCNG1, RAB7A, RIMS1, GPRC6A, MIPOL1, YPEL2, RBFOX1, HMGA2, TTC34, PTPN12, HHAT, HS3ST4, ESRRG, KLF5, NPR3, ZNF717, UNCX, IPO5, NPAS3, IMPG2, OSTF1, WNT9B, LMF1, COL8A1, FZD1, ANKDD1B, KIAA0586, CWH43, PRKCE, CLINT1, RBFOX3, TENM2, CBLN4, MON2, FBXL17, MPHOSPH6, DDX6, KCNN2, UBE2V2, SUGCT, AR, RAB27B, GPX6, PAPSS1, CNEP1R1, ZNF385B, SP4, FCHSD2, MOCOS, CDK19, MC4R, NCKAP5, SH2D4A, FAM76A, DKK2, LDLRAD4, ASCC3, GSX1, CCND1, FOXD4L4, LUZP2, SNTB1, HES1, NEXMIF, UBE3C, OTOL1, DLG5, NINJ1, PDZD2, ADD3, NTM, TLR4, TMEM132E, SSBP2, ZNF517, ANKRD12, RUNX2, SGCD, PRKN, ENPP4, ATP5MC3, LRRCC1, ANO2, VIP, CHRM3, KCNJ18, THOC3
Column: 40364_2022_431_MOESM2_ESM.xlsx-geneList_nonCoding_intergenic-FAM138A
Caption: coding regions were mapped to 611 genes, variants in non-coding regions were mapped to 1,8**2**  Additional file 2

Genes (5): AXIN2, RYR1, BMP1, CR1, ERBB2
Column: 40364_2022_Article_431.nxml--Gene_ID
Caption: databases to identify previously reported associations with birth defects and cancers. Five genes, AXIN2, BMP**1**  Coding variants mapped genes known to associate with both birth defects and cancersAXIN2BMP1CR1ERBB2RYR1

Genes (117): NCF1, LILRA4, LMTK3, ADAMTS17, ALG1L2, RBMXL3, AXIN2, ADGRG5, UTRN, AUTS2, CHRNB4, TNXB, IL17RC, FGD2, SLC39A5, MTMR3, ESPN, SPTB, TBL3, CASP4, FBXO42, SLC46A1, MAPKBP1, IQGAP1, PHF2, KRT39, SMARCC2, AHNAK, NPHS1, PI4KA, CEP112, TTC27, RALGDS, DNAH5, CASKIN2, ZNF600, AHNAK2, USH2A, LRTM3, ABCC6, MUC16, HMGXB3, TSHZ1, ITGB5, APBA2, GALC, PPP6R2, CCDC150, TNRC18, CFAP74, TANC2, DNAH9, ZNF587B, EGFLAM, DNAH17, IGSF3, TRIOBP, TPO, FLG, CLCNKB, ZNF429, TPR, ACSBG2, SPATA31D1, ACTBL2, ERBB3, ZC3HAV1, MUC17, PIK3C2B, COL6A5, CIC, LRRC37B, ANKRD36, RYR1, HRNR, LRRC74B, MBD1, ATG13, PLGLB2, MUC21, ZNF708, GOLGA4, JUND, ZFC3H1, ALDH1A1, SLC75A1, COL6A3, UTP4, PRAMEF9, HMCN2, PRAMEF27, MROH1, LRRC37A2, HMCN1, MUC12, MROH2A, KIAA0753, PMS2, TAS1R1, PTPRO, PCDHB1, PLGLB1, THAP4, GTSE1, PDS5B, DCHS2, CBX6, NBAS, SMARCA2, MUC5AC, UVSSA, ZP4, CNTNAP5, MAML1, PIEZO1, HYDIN, RRBP1
Column: 40364_2022_431_MOESM3_ESM.xlsx-2_coding_variants_genes-FLG2
Caption: A total of 158,49**3**  Additional file 3

Genes (422): PCSK5, AKAP6, NKAIN3, ATP8A2, PTPRK, GMDS, SMARCC2, STPG2, CDH18, ASIC2, RORA, PALLD, PRKCA, ATF7IP, MACROD2, ASTN2, KLHL1, ZFAND3, CUX1, RGS7, CTNNA2, XYLT1, MDGA2, FGF14, HPSE2, PIEZO2, CNTLN, GRM7, SNTG1, FGF12, MYO1D, CCSER1, PHACTR1, PLXNA4, STIM2, ATRNL1, DPP6, MEGF11, KAZN, BBS9, RPTOR, PREX1, PRKN, NPAS3, DPYD, RNLS, CEP128, RAD51B, GRK5, GALNTL6, FPGT-TNNI3K, NCAM1, PCDH15, SGCZ, PCBP3, GAREM1, MAGI2, ADAM2, CALN1, SLC16A7, CEMIP, CREB5, CTNNA3, CCDC150, LUZP2, SPAG16, MYO10, ADK, TUBGCP3, RAD54B, RIMS1, SYNE1, PHF2, KIRREL3, METTL15, VPS13B, TBC1D32, CUX2, RBFOX3, LAMA2, TCF4, RPH3AL, CACNB4, PGAP1, PRDM16, ARHGAP15, CNTN6, CDH12, CSGALNACT1, LRRC4C, DAB1, MYO16, RELN, ROBO2, DMRT1, ZNF385B, DLGAP2, ZDHHC14, TRHDE, ZBTB20, NRG1, MICAL3, SLC25A21, LRP1B, GRID1, ANKS1B, ESR1, NIBAN1, SNX29, ATP10B, CELF2, NELL1, PRKG1, TNR, STAG1, NTRK3, ERC1, ASRGL1, GABRG3, FHOD3, FER, SLC2A13, C8orf34, USP15, RGS6, FAM227B, SUGCT, CLNK, TANGO6, CPED1, NRXN1, PXDNL, SPIDR, ENOX1, SLC9A9, MCTP1, EML6, SORBS2, RARB, CFAP299, CPQ, BAGE3, ZFPM2, EBF1, QTMAN, VCL, COL23A1, CDH13, SPATS2, CDH4, LYST, GRB2, ST18, PPARGC1A, TAFA1, LRMDA, DOCK1, SCFD2, COL25A1, DHRSX, NFAT5, ENTREP2, SGCD, SBF2, NAALADL2, UTRN, THSD4, ITPR1, NRXN3, CHN2, ATXN10, DIP2C, NKAIN2, STARD13, CACNA2D3, ULK4, SORCS1, PLCL1, FHIT, KNDC1, ELL2, PAPSS1, SMYD3, EXOC4, AGBL1, FGF1, DGKB, PTPRD, BAGE4, DLG2, SLC4A10, PTPRM, PAK5, TMEM132C, LSAMP, SLIT3, CNIH3, AFF3, CNTNAP5, SLC24A3, PDZRN4, MGMT, GPC5, SLC10A7, ATXN1, NTM, DNM3, SLC25A48, SPOCK3, PSD3, CAMTA1, INVS, WWOX, LRBA, SYN3, PDE4B, MAML2, ATP2C1, ADAMTS17, PARD3B, CDH23, ANK2, CTNND2, TENM4, NAV2, GTF3C3, UNC13C, IQCJ-SCHIP1, FAT3, ADAMTSL1, MECOM, NBAS, DENND1A, DIAPH3, AGAP1, FAM171A1, OPCML, HTR1F, CNTN4, GALNT17, ANO2, AGBL4, POU6F2, CDK14, KCNB2, GPHN, ATP9A, BCAS3, CCDC3, FAM184B, SLC35F4, TYW1B, CELSR1, PDE1C, INPP4B, PACRG, TMC1, FRAS1, FOXO1, CSMD3, ZNF407, XXYLT1, TANC1, ADCY2, NLGN1, CADM1, KCNIP4, TSHZ2, LPP, ALK, SENP7, MLLT10, SLC30A8, HDAC9, FOXP1, TDRD3, ANXA4, LINGO2, KDM4C, SPOCK1, GRIK2, MAST4, LIFR, GBE1, TMEM117, BAGE5, PPP1R12B, LNPK, EPHA3, SHANK2, ERBB4, FBXL7, RAPGEF4, TEX11, GRM5, EFR3B, IMMP2L, SORCS3, SMAP1, LRRTM4, NALF1, CWC27, RERE, TTC39B, BTBD9, ZBTB7C, TMEM232, SLC25A36, NTRK2, ARHGAP10, CSMD1, CNTNAP2, PDLIM5, TRAPPC9, L3MBTL4, RBMS3, NEGR1, EPHA6, PDE4D, CNBD1, SDK2, EYS, USH2A, FAM78B, THSD7B, ADARB2, ERC2, ABCC6, DGKI, PTPRT, TUSC3, ZNF365, TTLL5, REV3L, CLASP1, MALRD1, CNTN5, PARD3, ROBO1, PLCB1, STXBP6, EFCAB6, DSCAM, EZH2, ELMO1, SCAPER, FRMD4A, PTPRG, KIF26B, AUH, ANKRD28, SDK1, CLSTN2, RGS5, DLGAP1, SOX5, PRKCE, TBC1D22A, PKIG, HYDIN, NRG3, GPC6, UST, NALCN, RALYL, FOXN3, PRLR, GRID2, PTPRN2, KIAA1217, KIAA0586, RYR2, DNAH9, PRDM5, TTC28, ADGRL3, ADGRB3, PAM, FHIP1A, GRM8, FBXL17, DOK6, ERP44, SLC39A11, NXPH1, DMD, DCC, TAFA5, SCHIP1, TRPM3, LHFPL3, STK32B, TENM3, AKAP13, TENM2, PTK2, GABRB1, LMX1A, PARP8, KCNIP1, DLC1, TMEM132D, SORCS2, PCDH9, RIMBP2, TBX15, WDR27, NEK7, ZMAT4, KCNQ5, CADM2, UBE2E2, BNC2, ESRRG, AUTS2, SETBP1, SLC4A4, PGM5, DPP10, MAGI1, MYO5B, FMNL2
Column: 40364_2022_431_MOESM3_ESM.xlsx-20_non-coding_variants_genes-RBFOX1
Caption: A total of 158,49**3**  Additional file 3

Paper: PMC9670520
